Paper: PMC6446315 (part 2 of 2)
Gene lists read by software from the paper's tables and supplementary files (Rummagene). Names were converted to human gene symbols, whatever the organism studied; row order is not kept.

Column: 12864_2019_5622_MOESM2_ESM.xlsx-Pengxian-Gene_symbol
Caption: kb was the most appropriate window size because this size yielded few windows with ≤**2**  Lists of information containing all the positively selected genes in chicken breeds. (XLSX 1018 kb)
Genes (523): KIAA0408, SLC25A33, PITX1, ATG13, NRK, HSPA4L, HAPSTR1, TPMT, NRXN1, CHMP7, COQ7, SPATA2L, KCNG3, WNT9A, PHTF2, IFNGR1, SCAI, PBX3, FERMT1, VAT1, IFI35, ABCG5, EZH1, GATAD1, CDK14, COG5, PIM3, PARD3, MFSD1, HBEGF, SLC30A10, GTPBP10, MAN1A2, H2AX, DYNC2LI1, ERCC6, TFB1M, GDAP1, CLXN, NF1, EAPP, F2, MAP3K7, GRM1, CAPN3, SMARCD3, NELL1, STXBP6, SEMA3A, CBFA2T2, MYOD1, PALMD, ZBTB48, OTOG, DMD, PRR11, DNA2, MYC, LAMA2, CRPPA, PFDN1, TSHR, RALY, MOCS1, SLA2, GTF2A1, SLC15A5, COL6A2, LRRC72, ESPN, TCF15, MGAT5, LRPPRC, CAMK2D, ZNF106, PLEKHG5, ZFAT, KLHL42, NR5A1, IL1RAPL1, LSM1, IQCJ, WNK4, COX16, LRRN4, TMC7, PEX5L, CEP135, BECN1, NTS, BRCA1, TTC7A, U2AF1, FGFBP2, SYT8, DLGAP2, CCDC6, C10orf71, FAM133B, SIPA1L2, DDX1, GIGYF2, PLEKHH2, PLCXD1, DAW1, PEX1, MAP7, ZC3H15, GANC, RADX, ABCF2, RAP1GAP2, SLC25A37, IGSF21, AKT3, MMEL1, CD86, STEAP2, GDPD1, WDR4, NKX2-6, HNF1A, IFT140, LSP1, GTPBP6, SLC6A5, LGR4, KLHL21, ZNF302, SLC4A7, GBE1, APBA2, GLI3, ST8SIA1, C2CD2L, IDS, UAP1L1, ABCG8, R3HCC1, FRRS1, KCNS2, DYNC1I1, RYR2, SPOCK1, RCAN2, USP33, STAR, SMYD3, CSNK2A1, TGFBRAP1, DAAM2, ITGB8, ICA1, SHPRH, MAPKAP1, NR6A1, NLGN4X, FAM120B, WDFY4, SCRT2, RWDD3, GSK3B, RND2, KIFBP, NHLRC1, MECOM, CCT5, DGKI, TLCD4, TRPM5, CHPF2, RRP9, PAPSS2, KLHDC7A, VWA3A, CHD9, FOXJ2, JPH1, PANK4, ZIC4, LDB2, CYP19A1, CHST9, SLC35F5, HHLA1, NMNAT1, EXOC1, GCSH, THSD4, LRP8, VPS50, MAPK8IP3, TNFRSF25, AQP4, LRFN2, DIAPH3, SRBD1, VRK3, ZIC1, RASSF9, CDH13, TMEM60, FBXO8, CZIB, NOL9, OTOGL, NCAM2, AKAP9, NHLRC2, AK5, USP13, LRRFIP1, CCR10, HARBI1, KLHL32, FTO, RELCH, MCFD2, MYCBP2, SEMA5A, MANSC4, OSBPL5, SLC44A3, ADRA2C, CYRIA, ADGRL4, BICC1, DDHD2, HAUS2, INHBA, HEPACAM2, CALCR, CACNA2D1, PPM1E, STRIP2, RND3, MAGOH, METTL15, HCCS, ZNF804A, ASIP, PTGR2, KDM1B, ENPP4, POPDC1, LOXL2, OPN5, FAM171A1, F5, POC1A, FZD1, ARHGAP39, GALNT13, SLC4A9, NRXN3, SMPD3, TNNI2, MBP, TBX15, NEDD1, BDNF, HMBS, BRD1, ABCA13, NFATC3, VPS9D1, LRRC57, NPDC1, DPYD, WDR27, PPP2R3A, CASD1, SYNE1, TBC1D8B, PLOD2, TBXAS1, MBNL1, SNX6, GABRP, PRMT3, PHF10, PROM1, SLC12A4, SLX9, ZMIZ1, CAP2, SH3BP4, ASH2L, STC1, RHOBTB2, CDK10, SLIT3, ENTREP2, CEP44, RBP7, GLP2R, TMEM204, SCFD1, SIM2, LSAMP, IGF2BP3, C18orf63, PHF21A, PTPRQ, KSR1, RANBP17, IL22RA2, TAS1R1, CCNF, TMEM62, ADGRB1, SLC25A16, NECAB3, CHMP1A, BAG4, SPHKAP, CCNY, CRYAA, SKA2, E2F1, KIF18A, BEND7, EPB41L2, RPL27, NDUFS6, RFC3, DNAL1, TBC1D5, KCNH8, ZNF407, HES5, SAPCD2, FRMPD4, EFR3A, SEMA3D, CAMK2G, ENTPD2, NSD3, PDK4, CRELD2, PSME3, KIF5C, EYA4, SLITRK6, TUBGCP5, VAV3, RUNDC1, SBK2, UBR1, PLA2G15, ZNF276, FTCD, UST, DRGX, MAPKAPK3, PLK4, RER1, NDRG3, RAMP2, PRF1, MSI2, TFPI2, CYB5A, PLXNB1, TMEM196, CADM2, NBAS, SVIP, TNFRSF21, CARMIL1, CFAP69, AMBRA1, PHIP, OCA2, FUBP3, LIN7C, CD47, SKP1, EML4, DPP10, TMEM192, RNF144A, FGD4, PRL, MINPP1, PDE9A, PTPN5, KCNJ13, HYCC1, PEX10, TSEN2, PCBD2, FHL2, KCNQ3, RPGRIP1L, NMT2, VPS11, PLCH2, BET1, MTPN, ERC1, COL1A2, ATXN10, HDAC9, AHCY, TIAM1, OLFML2A, YWHAQ, LIN28B, MEIS2, AHI1, ASS1, PI15, ASCC3, WNK1, FGFBP1, AGTR1, CDK6, ATG3, TRIM37, PCGF5, GPR22, RAD52, CNTNAP1, RPL35, ANKHD1, MTA3, SGCE, DCLK1, CTNND2, EPRS1, SIK2, GRIK2, ZBTB10, SPTSSA, BBOX1, SOBP, CD2AP, LRP1B, ENTPD4, RBL2, EHF, CLDN12, RGS6, LZIC, SUPT3H, MIDEAS, EPC2, GDPD5, MCEE, GNG11, TMEM141, EPB41L4B, KCNJ3, IL20RA, PANK1, ADGRD2, ABLIM1, NOX3, KHDRBS3, RUFY2, UBE4B, DOK6, SMAP1, STAU2, SNAP23, GABRG2, SPAG16, FANCA, AGMO, PDZRN3, LARGE1, PLAU, APP, ITGAV, COG6, TMEM47, IL6, KCNC1, KLHL29, SOSTDC1, MXRA5, HLCS, ATPSCKMT, TMEM87A, DPAGT1, PHF20, DBR1, HAAO, PLPP5, ATP11A, TELO2, ADGRD1, TSNARE1, SEMA3C, ADRB1, DPH6, LRRC18, AKTIP, EPS8, ANKIB1, PIGN, GAS2, PRKCE, CKAP5, WASHC3, CLIC3, LCP2, HIVEP2, BTAF1, IFT57, DAB1, ACSL1, CDC23, RAPGEF5, TAFA1, AHCYL2, ASXL3, ZZZ3, CNN3, NKAIN2, LAMA5, ALG12

Column: 12864_2019_5622_MOESM2_ESM.xlsx-Shimian-Gene_symbol
Caption: kb was the most appropriate window size because this size yielded few windows with ≤**2**  Lists of information containing all the positively selected genes in chicken breeds. (XLSX 1018 kb)
Genes (421): GTF3C1, PDE5A, GNG4, WDR4, ADGRG1, OPN3, PLA2G4A, GUF1, RTTN, GRK2, RGN, PNPLA7, TBC1D1, DPYD, ZZZ3, DLG2, SUPT3H, ARSJ, PBLD, UNC93A, AGTR1, ZC3HAV1, LRP4, FHOD3, SPNS3, EFR3A, FBXL12, SLIT2, RBFOX1, KLHL2, C8orf34, NR1I3, DNAJB2, SPECC1L, SLC2A3, CDH4, CTLA4, GRIN2B, OMG, DRC7, SASS6, PCMT1, PITRM1, UPB1, MTMR10, FN3K, KIF6, RBX1, XPNPEP3, NUDCD2, CKAP5, CCDC122, BEGAIN, TMX3, PDE10A, GALNTL6, SORCS3, GGA3, STAG2, KLHL13, DOK1, DHX38, PPP2R3B, RFTN1, LACC1, RNASEH1, EML5, PRRC2C, SLC30A7, LATS1, GRB2, RWDD4, DOK2, DYNC2H1, NCKAP5, EIF4G3, NTS, PRG4, GLI3, THAP5, DNPEP, TBCD, NKAIN2, GTPBP6, CD28, BMP3, CD226, CLSTN2, AUP1, PRLHR, COA7, TRMT13, NKX6-3, YTHDF3, MGAT5, ARHGAP39, NBAS, MEP1B, HTRA3, KCNH8, CFTR, TBX15, GNAO1, POMT2, FGF14, GBE1, AGL, GULP1, ANKMY1, PANK1, RAB3GAP1, ANKRD29, NELL2, IST1, GLP1R, NBEA, TTC27, DOCK2, CAMK2D, LRRC18, MIPOL1, ART4, TMEM63C, CACHD1, INPP5A, R3HCC1, LYPLAL1, LRRC39, NELL1, TTC21B, MCEE, CFAP119, SALL1, NICOL1, NPC1, DEGS2, NID2, COL12A1, LIN7A, S1PR1, CRIM1, FAN1, HS2ST1, ATG13, PLCXD1, ATP10A, CDC14A, AK5, WBP11, NT5C3A, CHPF2, DPH5, BBOX1, KCNA1, AP1AR, TET1, SLC2A9, DHODH, PRMT8, DGKB, BORCS5, CTNND2, GSK3B, HNRNPH3, TMEM245, SYNE1, CCAR1, GNG2, SMARCD3, PRMT3, ANKRD13D, GALNT1, MAP3K19, TTC39A, GNPDA2, PLD3, PTGER2, FREM2, DNA2, MAB21L1, PAPPA2, RPS7, AKT3, IRX2, ACMSD, AGMO, BABAM2, ASB11, PPFIA2, TAAR5, MGMT, NGB, CDK14, CBFB, DOCK5, AMBRA1, MANSC1, PODN, CLASP1, HPCAL4, PDE7A, RNF11, VSTM4, RBMS1, RGS17, TRIT1, IL1RAPL2, DCLK1, MCM6, MACC1, MAT2B, B3GALNT2, OPHN1, EFCAB14, INHBA, RTCA, SLC71A1, TOMM40L, DAAM2, OLA1, NEO1, COG6, GPR88, SEMA3A, APBA2, TMEM196, EPS8, UBE3C, ADAMTS17, RUFY2, NTF3, GPR22, GPAT4, PLCL2, ARID1B, ANO2, FBXL4, MRPS7, CACNA1C, ARHGAP22, FRRS1, HNRNPUL1, PAICS, GPC5, CDH8, SNTG2, PALMD, SPEG, GCSH, KCNQ3, GEMIN8, CYCS, STXBP6, PDC, GRM8, GRAMD1C, DARS1, SLC12A4, IGF2BP3, TCEANC, MFSD2A, DNAJB9, THEMIS, COL18A1, POU6F2, PKHD1, PTPRE, WNT9A, STX7, RGS7, DYNC1I1, FIBIN, EXTL2, SLC25A19, KAT6B, CAPN8, TIFA, MIF4GD, NDUFV3, COG5, SCP2, SGPL1, ACOX3, UFL1, PPAT, KDM2A, DES, THSD7B, CACNA2D3, ZDHHC23, LRPPRC, ZNF385B, HEYL, MTMR4, RNF138, ITGB8, FOXI1, PPM1H, COX7A2, SCAF8, NRXN3, ATXN1L, CFAP47, TPR, PTPRN, ZNF592, WDFY4, NF1, KATNIP, CNTNAP5, RHOD, TASP1, ERP27, F2, NUP43, ABCA4, DDX1, CHMP7, PDE9A, PHF21A, MTPN, DCUN1D5, WARS1, WDR64, RBM34, SMCO3, AIRE, CMAS, DBT, ASB9, ENTREP2, ONECUT3, OCA2, CCDC88C, PLOD2, MGP, YY1, ABCF2, EVL, CCNT2, ZNF821, STK32B, CCNG1, CSRNP3, DNAJC5B, MC4R, NT5C1A, ZYG11B, COLEC11, MPHOSPH10, ALPK1, GABRG3, CD109, MKI67, PAN2, EBF2, HMCN1, MYCL, EGFL6, SLC19A1, FN3KRP, RASSF9, ARID4B, TBCE, PDZRN3, EVI5, SLC35A3, WDR25, AMY1A, SOCS6, AKAP1, FSHB, SKAP2, LY75, BBS9, GUCD1, TSNARE1, ADGRG3, FOXJ2, CCDC191, GALNT3, KATNB1, CSMD2, EPC2, PARP11, SMOC1, C10orf71, FEZ2, KIF26B, CCSER1, ANKIB1, EVI2A, ZRANB3, SLC39A10, NALCN, ADCY1, DNAH7, KIZ, ENOX1, ADGRD1, XPO7, PARD3B, VCAM1, YIPF6, SLC25A16, LOXL2, KCNA5, ZNF804B, TRPC4, HHLA1, ADGRA3, TOMM20, PRF1, PDZK1IP1, RPGRIP1L, GRK5, AGBL1, TSPAN9, ECE1, NT5DC1, ANKS1B

Column: 12864_2019_5622_MOESM2_ESM.xlsx-Tianfu-Gene_symbol
Caption: kb was the most appropriate window size because this size yielded few windows with ≤**2**  Lists of information containing all the positively selected genes in chicken breeds. (XLSX 1018 kb)
Genes (485): FBXO15, TRIO, NHLRC2, AASDH, NFATC3, POLN, NRXN3, DPYD, STC1, ELMOD1, SGCA, PEX1, DOLK, OTULIN, PTPN5, PIM1, RPS6KA5, FADS2, TMEM204, NECAB2, VSTM2A, FAM217B, CEP44, LAMP1, ANPEP, RNF19A, CHTF8, EHF, MRPS17, SNAP29, CDK10, KCTD9, PTPRM, DYNC1LI2, NKAIN2, LRRC18, CHPF2, UAP1L1, HIF1A, TOE1, TCF25, CUEDC2, ADCY1, ARHGAP22, CCR10, PSMB4, ASPNAT, HHLA2, CPNE4, THSD4, OCSTAMP, SCCPDH, ARSJ, IL1RAPL1, ZFAT, TMEFF2, LYRM1, DAD1, R3HCC1, PANK1, TUBB3, HNF1A, IFT57, MLX, HSPBAP1, NTF3, SNAPC1, CLTCL1, MAOA, CUL1, PLEKHH3, VANGL2, TRDN, HES5, GALNT12, VGLL4, NEK2, PLEKHA5, C18orf63, CSMD1, PRICKLE1, CAMK2D, MAP2, AEBP2, RASSF9, FOXJ2, ZBTB48, GRM5, PPP2CA, ZC3H13, PI4KA, POGZ, NFAT5, DEF8, CCNF, REXO1, RORC, ZNF385D, SFSWAP, HHLA1, SLC6A5, DNPEP, LRFN5, LRPPRC, SLC12A4, DES, ANO5, KCNH8, VAT1, ZNF276, STXBP3, SLC25A1, CPNE7, NHLH1, ZFAND2B, PRR11, TSPAN14, PRL, VWC2, DLG2, NUP188, AMY2A, IFI35, WNK4, RFX7, UBE2F, ATG5, RC3H1, ATP9B, SOX5, TMEM131, CGNL1, SRGAP1, GABRG3, SPIRE2, GCNT3, POPDC1, TMED3, CMTM4, TTC7B, CYTH3, DOCK2, LAMA1, UQCC1, SLC25A37, CRACD, PNPLA7, NEDD4, TANK, AIDA, SLC30A1, LDB2, SOX6, TLCD4, TCF12, CDCA2, RAMP2, RPL27, NCBP2, PTPRK, SEMA3A, HEPACAM2, BECN1, HYCC2, HAPSTR1, NIPSNAP2, FAM184B, CACNA2D3, COL4A4, TDRKH, SPSB4, DMD, HERC4, GTF2A1, GTF2A2, HSD17B1, ARGLU1, NCSTN, CHCHD1, FANCA, GLI3, CGN, CKMT1A, PLEKHG5, OTULINL, ADAMTS17, RETREG2, ADAMTS2, FAM133B, DPH6, HCCS, GABBR2, FBXL15, ANKZF1, IGF2BP3, NTNG1, CACNA1D, LRRC30, DLGAP2, GRID2, DNAH5, FHL5, KCNK2, GNAS, UTP4, OLA1, ADGRB3, EBF2, FBXO8, NELL1, CCDC82, GNRHR, AP3S2, GRTP1, PSMD14, KCNH1, PRMT3, NMUR2, COPA, METTL15, STAG2, ATF3, CAMK2G, PPIP5K1, BNIP2, MRPL3, ANKMY1, TUBA3E, SNTB2, LIPA, SLC13A3, RWDD3, SMARCD3, COASY, IMMP2L, LIG1, KSR1, PXYLP1, PLXDC2, MYOZ1, PPHLN1, SPAG1, TAFA4, TAF1A, SAPCD2, THADA, AKAP1, HPS3, ESRP2, ENPP6, KCNQ3, RPS11, SLC16A12, VSTM5, WDFY4, PPM1E, PSMC3IP, CTNND2, PANK4, AGBL1, STXBP6, LOXL2, RIPK3, CELF3, TAMM41, PTPRN, RGS7, EVI2A, TEX11, ATG9A, UTRN, OMG, CACNA1S, EZH1, MED17, OSBPL2, TJP1, EFHB, MALRD1, ANGPT1, FOXO4, NELFCD, GLB1L, PDE10A, GBE1, KITLG, TIMM21, ABCB6, TERF2, OSGIN1, SLITRK6, FARS2, AFAP1, WNT8B, PHYHD1, GADL1, SERPINC1, RAB5A, CYB5B, PARK7, SBK3, LRRN3, SEC24B, MIGA1, AHCTF1, MYC, CACNA1H, GPR63, IFT140, PTCHD1, TBC1D5, CP, CADM2, ANKS6, DGLUCY, CPNE8, KCNA1, TRPM5, CLXN, RPL13, TUFT1, STK16, MIA3, ANKRD49, SLC35F3, FADS1, HS1BP3, MTA3, MGAT5, NME7, RND2, PP2D1, ADGRB1, CYB5A, APBA2, ALDH1A2, CH25H, GALNTL6, WDR72, CHMP1A, OCA2, FOXI1, MAOB, NARS2, SLC25A13, CRYAA, C3orf52, ROCK2, PTPN3, DIAPH3, KIFBP, SLC7A3, NF1, BRCA1, CDH8, HHAT, KIF18A, CFAP119, CSMD3, TENM4, CNTNAP1, MC1R, CUL4A, RUNDC1, ABCF2, LRP1B, ZNF628, POFUT4, NBAS, NRXN1, MRPL9, DPEP1, LIN28B, RYR3, RASA3, ZMAT4, GYG1, NCAPG, HAAO, TAS1R1, PSD, FIBIN, BDNF, NOL9, IRF2BP2, HRH3, LY6E, TSHR, HAS3, SEC24C, PSME3, MESP2, PPP1R9A, MAN1B1, VRK3, FUT4, SERPIND1, AGTR1, PPARG, ATP8B3, TRIM37, CENPW, CHMP7, TAFA5, SIAH3, AKT3, SYNPO2L, PHIP, PRSS3, CHMP2B, ANO6, RSRC1, DBNDD1, TSPAN12, KLHL21, DSCAM, POU6F2, VPS9D1, TSNARE1, OTC, MALSU1, DHX38, CMTM3, SKP1, KAT2B, EPS8, SLIT2, SH3GLB2, ADK, CCL1, TFEC, SGPL1, SMPD3, FNDC7, NELL2, BMPR2, PPM1H, SLC6A2, DUS2, PRMT7, SNX27, CTSZ, DNAJB2, ENTPD4, SLC23A3, UNC80, DCUN1D3, ARID1B, KHDRBS3, BRD1, SPEG, PDIA3, DENND1A, GRIK2, TESK2, TCF7L2, MCEE, BBOX1, SLC25A36, UFL1, TGFB2, DOCK5, GPAM, RETREG3, CFLAR, FBXL12, TBC1D8B, FHIP1B, AGL, ANKRD34C, MMEL1, ERRFI1, TMPRSS7, PHKB, RSU1, SPATA2L, NIP7, RGS17, NKX2-6, PRF1, NDUFB3, EFNB2, SKA2, GRIP1, TNFRSF9

Column: 12864_2019_5622_MOESM2_ESM.xlsx-TC1-Gene_symbol
Caption: kb was the most appropriate window size because this size yielded few windows with ≤**2**  Lists of information containing all the positively selected genes in chicken breeds. (XLSX 1018 kb)
Genes (153): NARS2, RHO, FANCL, ZNF341, CRPPA, ARHGEF26, MMP7, PHKA2, CDH2, PLCL2, DNAH8, TDRD3, GPR149, RUNX1T1, UBE2V1, CTPS2, PFDN1, SLITRK5, TFPI, AFF2, SH3RF2, SNAI1, IL17C, PPEF1, IFT122, ABCA2, PLXND1, PARD3, CIAO2A, TBR1, SNTG1, GARNL3, SPATA2, SPAG16, NRDC, PABPC4, TP73, VRK2, SPG11, DGKB, EVC, TNKS2, TRPV3, SOWAHD, HACE1, ADCY1, ZNF385D, MMP13, EIF3J, ADAMTS7, ZBTB43, ADAMTS2, FMNL1, SLC5A8, GPC6, HBEGF, ADGRB3, GULP1, KIAA0232, FAM171B, PKD2L1, MORF4L1, VEZT, IDS, HPCAL4, RIMS1, STXBP6, ANKRD17, EBF2, BAG5, VAV3, SLC4A9, ZC3H18, GOLM2, RNF114, TRPV1, OSBPL9, MVD, TPRG1L, TJP1, ITPR1, LMX1B, ADGRG2, CDCA2, CYBA, USP6NL, ANXA10, AP3M1, CSMD1, NTNG1, ANGPTL2, RABGAP1L, SCD, ANO4, ARFGAP1, ANKHD1, CTDSPL2, DPH6, E2F1, ADK, VCL, LARS1, NECAB3, B4GALT5, HDAC9, NRXN3, CIDEC, COA8, CHMP4B, SHPK, NRDE2, TRIT1, TTC39C, ABCG2, SLC9A8, PCDH17, BLOC1S2, RALGPS1, NT5C1A, DOK6, PXMP4, DOCK5, CNOT6, MAP3K14, HNRNPA2B1, JPH1, HEYL, HSF2BP, HSPBAP1, DHX36, ZBTB34, PSMD14, DIAPH3, MEGF6, PEX3, FUCA2, SLC49A4, KCTD9, SPTBN5, ASPA, IL1RAPL1, ALLC, RAMP3, WRAP73, RAB3B, GRIK2, CALCRL, ZFPM1, FBXW2, CD2AP, PHACTR2, RIMBP2, TOLLIP

Column: 12864_2019_5622_MOESM2_ESM.xlsx-TC2-Gene_symbol
Caption: kb was the most appropriate window size because this size yielded few windows with ≤**2**  Lists of information containing all the positively selected genes in chicken breeds. (XLSX 1018 kb)
Genes (112): MSL2, XPNPEP2, KMT2E, HPCAL4, COL22A1, AIRE, S1PR1, NEK11, KIF26B, SLC25A14, GARNL3, DISP1, ZCCHC24, PLD5, TSNAX, MNS1, RTCA, PHKA2, HEYL, CDC14A, SMC4, RBMX2, GRIA4, SHANK2, TRIT1, SCFD1, DGKI, STAB2, PPEF1, IFT80, SASH3, NT5C1A, IL1RAPL1, G2E3, DIPK1A, ITGA9, SNX3, ST3GAL4, GXYLT1, NR0B1, MYCL, ZBTB43, PPP2R3A, PEX2, FOXJ2, AFAP1, SLC71A1, NECAP1, RPL5, ADGRG2, TRMT13, DENND1A, NRXN3, PABPC4, TTBK2, TPR, ASCC3, PTPRO, MFSD2A, GRIK2, RESF1, KCTD9, MSANTD4, CLVS2, ASTE1, AFG1L, THSD4, STXBP6, RAB33A, CSMD1, TRIM59, MARS2, RBFOX1, ZDHHC9, EVI5, PRG4, GULP1, ZBTB34, KIRREL3, MTRR, AIFM1, GPR88, LRRC39, ARHGAP32, LHX9, C1orf53, DGKB, SLC35A3, SLIT2, NPSR1, LRRD1, CRISPLD1, OPN5, GALNT9, PUDP, ARMC8, SNTG2, HACE1, ATP2C1, SPECC1, PAPSS1, VCAM1, SASS6, NPAS3, MEIS2, CCSER1, LIN28B, BCORL1, CDCA2, DBT, NXPH2, MRTFB

Column: 12864_2019_5622_MOESM1_ESM.docx-7-Gene_symbols
Caption: breeds in China and 36 Tibetan chickens from 6 Qinghai-Tibetan Plateau localities (Additional file **1**)  This file includes Figures S1 to S12 and Tables S1 to S10. (DOCX 17545 kb)
Genes (14): TCF25, CHMP2B, AEBP2, ZNF628, UQCC1, DEF8, DBNDD1, RPS6KA5, LIG1, PLEKHA5, TAMM41, MC1R, SPIRE2, TUBB3

Column: 12864_2019_5622_MOESM1_ESM.docx-8-Gene_name
Caption: breeds in China and 36 Tibetan chickens from 6 Qinghai-Tibetan Plateau localities (Additional file **1**)  This file includes Figures S1 to S12 and Tables S1 to S10. (DOCX 17545 kb)
Genes (8): DNTT, FANCA, ERCC8, ADK, SLC35F3, ANKRD31, RIT2, WDR72

Column: 12864_2019_5622_MOESM1_ESM.docx-8-Gene_name_1
Caption: breeds in China and 36 Tibetan chickens from 6 Qinghai-Tibetan Plateau localities (Additional file **1**)  This file includes Figures S1 to S12 and Tables S1 to S10. (DOCX 17545 kb)
Genes (8): NELFCD, MYCT1, VIP, DOCK4, ARID1B, CACNA2D1, GNAS, CTSZ

Column: 12864_2019_5622_MOESM1_ESM.docx-8-Gene_name_2
Caption: breeds in China and 36 Tibetan chickens from 6 Qinghai-Tibetan Plateau localities (Additional file **1**)  This file includes Figures S1 to S12 and Tables S1 to S10. (DOCX 17545 kb)
Genes (7): PPWD1, ATXN2, DTWD2, TRIM23, UHRF2, JAKMIP2, NNT

Column: 12864_2019_5622_MOESM1_ESM.docx-10-Gene_name
Caption: breeds in China and 36 Tibetan chickens from 6 Qinghai-Tibetan Plateau localities (Additional file **1**)  This file includes Figures S1 to S12 and Tables S1 to S10. (DOCX 17545 kb)
Genes (8): PHKA2, ADGRG2, EVI5, CTDSPL2, BCORL1, ZDHHC9, PKD2L1, TRPV1
